Paper: PMC4969609
Source: Rummagene, which extracts columns of genes from supplementary tables. Genes are given as human symbols even where the study used another organism, and not in the table's order.

Column: srep30811.nxml--gene
Caption: genes (FGF5, ATP2B1, CYP17A1, MTHFR and CASZ1) nominally associated with hypertension (Pmeta < 0.05) (**Table 1**)  Combined results of the 18 SNPs genotyped in stage 1, 2 and 3KIRRELMTHFRCASZ1FGF5CYP11B2C9orf98CYP17A1ADRB1GALNT18ATP2B1HECTD4LOC729251NLRP1L3MBTL4TCEANC
Genes (14): CASZ1, GALNT18, CYP17A1, ATP2B1, HECTD4, MTHFR, FGF5, NLRP1, TCEANC, AK8, ADRB1, CYP11B2, L3MBTL4, KIRREL1
